Paper: PMC5880254
Source: Rummagene, which extracts columns of genes from supplementary tables. Genes are given as human symbols even where the study used another organism, and not in the table's order.

Column: supp_mcs.a002204_Supplemental_Table_1.docx-0-Gene
Caption: Supplemental Material
Genes (15): HYI, ZBTB45, KLF2, MUC20, IGFN1, DMRT3, IFT172, CILP2, ATG16L1, PRMT1, CIMAP1D, C10orf120, ZNF492, CIC, IL32
